Source: Rummagene, which extracts columns of genes from supplementary tables. Genes are given as human symbols even where the study used another organism, and not in the table's order.

Genes (5): CD207, CLEC12A, CLEC12B, MASP1, SFTPA1
Column: fimmu-09-00242.nxml--Location
Caption: Phase II of the study consisted in a MassARRAY-based genotyping of a total of **2**  List of common variants subjected to validation through MassARRAY, showing the results of the association analysis after phase II, as well as the joint analysis performed integrating data from phases I and IIChrCD207MASP1SFTPA1CLEC12ACLEC12B

Paper: PMC5826192
